Paper: PMC9768396
Source: Rummagene, which extracts columns of genes from supplementary tables. Genes are given as human symbols even where the study used another organism, and not in the table's order.

Column: 12931_2022_2302_MOESM2_ESM.docx-0-Protein
Caption: samples. A table of all 89 detected proteins can be found in Additional file **2**  Additional file 2: Table S1
Genes (88): TCN2, GP1BA, CCL5, SPARCL1, SELL, FAP, NRP1, NOTCH1, REG3A, CA3, SERPINA5, MEGF9, C1QTNF1, GNLY, SAA4, UMOD, TGFBI, IL7R, CFHR5, LILRB1, CES1, CD59, MET, EFEMP1, CA4, CCL14, SERPINA7, ANGPTL3, TGFBR3, PROC, NCAM1, MBL2, OSMR, LTBP2, F11, ENG, ICAM3, CHL1, IGFBP3, LILRB2, PLA2G7, GAS6, DEFA1, F7, CD46, TIE1, TIMD4, APOM, FCGR3B, CCL18, PTPRS, PLXNB2, PCOLCE, PRCP, CDH1, KIT, ICAM1, ITGAM, ANG, SOD1, LILRB5, PLTP, CA1, FCGR2A, VASN, IGFBP6, C2, PRSS2, ST6GAL1, PAM, COL18A1, COMP, THBS4, VCAM1, FETUB, CNDP1, NID1, CRTAC1, TNXB, TNC, LCN2, TIMP1, DPP4, CST3, FCN2, MFAP5, LYVE1, CR2
